Paper: PMC10620170
Source: Rummagene, which extracts columns of genes from supplementary tables. Genes are given as human symbols even where the study used another organism, and not in the table's order.

Column: 41413_2023_292_MOESM2_ESM.xlsx-Supplementary_Table_S2-Unnamed_1
Caption: five nonosteoarthritic specimens from the interphalangeal joints of five donors (Fig. 1a and Table **S1**)  Dataset 1
Genes (2018): A2M, A4GALT, AAK1, AAMDC, ABCA1, ABCG1, ABHD12, ABHD5, ABI1, ABI3BP, ACADVL, ACAN, ACKR1, ACKR3, ACO1, ACP2, ACP5, ACSL1, ACSL3, ACSL4, ACSL5, ACTB, ACTG1, ACTN1, ACTN4, ACTR2, ACTR3, ACVRL1, ADAM15, ADAM17, ADAM9, ADAMTS4, ADAMTS5, ADAR, ADGRF5, ADGRG2, ADGRL4, ADH5, ADIRF, ADM, ADRB2, AEBP1, AFAP1, AFDN, AFF4, AHCTF1, AHNAK, AIF1, AIFM2, AK1, AK6, AKAP13, AKAP9, AKR1B1, AKR1C1, AKR1C2, AKR1C3, AKT1S1, ALCAM, ALDH1A2, AMTN, ANAPC16, ANG, ANGPT2, ANGPTL2, ANGPTL4, ANK3, ANKH, ANKRD12, ANKRD37, ANLN, ANP32B, ANP32E, ANPEP, ANXA1, ANXA2, ANXA5, AOC2, AOPEP, AP1AR, AP1S2, AP2S1, AP3S1, APBB1IP, APBB2, APLP2, APOC1, APOD, APOE, APOL3, APP, AQP1, ARAP1, ARF4, ARGLU1, ARHGAP18, ARHGAP23, ARHGAP29, ARHGAP31, ARHGAP42, ARHGDIA, ARHGDIB, ARHGEF12, ARHGEF28, ARID4B, ARID5A, ARID5B, ARL1, ARL3, ARL4A, ARL4C, ARL4D, ARL6IP1, ARL6IP5, ARL8B, ARPC2, ARPC3, ARPC5, ARRB2, ARRDC2, ARRDC3, ASAH1, ASAP1, ASCC3, ASNS, ASPH, ASPM, ASPN, ASS1, ASXL1, ATAD2, ATF3, ATF4, ATOH8, ATOSA, ATOX1, ATP13A3, ATP1A1, ATP1B1, ATP1B3, ATP2B1, ATP5F1E, ATP5IF1, ATP5MC1, ATP5MC3, ATP6AP1, ATP6V0B, ATP6V0D1, ATP6V0E1, ATP6V1A, ATP6V1B2, ATP6V1C1, ATP6V1F, ATP6V1H, ATP8B1, ATRAID, ATRX, AURKAIP1, AURKB, AZIN1, B2M, BACE2, BACH1, BAG1, BAMBI, BASP1, BAX, BAZ1A, BAZ2A, BBLN, BCAM, BCAP31, BCAR1, BCAS2, BCAT1, BCL10, BCL2A1, BCL2L11, BCL6B, BDKRB1, BDP1, BEX3, BEX4, BGN, BHLHE40, BHLHE41, BID, BIRC3, BIRC5, BLVRB, BMAL1, BMP2, BMP6, BMPR2, BNIP2, BRD2, BRD4, BRI3, BSDC1, BST2, BTG1, BTG2, BTG3, BUB3, BUD23, BUD31, BZW1, C11orf96, C12orf57, C12orf75, C17orf58, C1QA, C1QB, C1QC, C1R, C1S, C1orf21, C1orf54, C1orf56, C2CD4B, C5AR1, C5orf24, C8orf88, CA8, CAB39L, CACYBP, CADM1, CALCRL, CALD1, CALM1, CALM2, CALM3, CALR, CAMTA2, CAP1, CAPG, CAPZA1, CARD16, CARHSP1, CASP3, CASP4, CAST, CAV1, CAV2, CAVIN3, CBLB, CBR1, CBR3, CBX5, CCDC50, CCDC59, CCDC69, CCDC80, CCDC85B, CCDC88A, CCL2, CCL20, CCL22, CCL3, CCL3L1, CCL4, CCL4L2, CCL5, CCN1, CCN2, CCN5, CCN6, CCNA2, CCNB1, CCNB2, CCNL1, CCPG1, CCR1, CCR7, CCSER2, CCT5, CD109, CD14, CD151, CD163, CD164, CD200, CD302, CD34, CD36, CD40, CD44, CD47, CD48, CD53, CD55, CD58, CD59, CD68, CD70, CD74, CD82, CD83, CD84, CD9, CD93, CD99, CDC20, CDC25B, CDC37, CDC42, CDC42BPB, CDC42EP2, CDC42EP3, CDC42EP5, CDC42SE2, CDC50A, CDCA3, CDH13, CDH5, CDK1, CDK12, CDK2AP2, CDK5RAP2, CDKN1A, CDKN2C, CDKN2D, CDKN3, CDO1, CDON, CDV3, CDYL, CEBPB, CEBPD, CEBPG, CEBPZ, CEMIP2, CENPA, CENPC, CENPE, CENPF, CENPH, CENPK, CENPM, CENPN, CENPU, CENPW, CEP55, CFAP36, CFD, CFH, CFL1, CFLAR, CGAS, CHAD, CHCHD2, CHD1, CHD2, CHI3L1, CHI3L2, CHIC2, CHID1, CHMP4B, CHPF, CHRDL2, CHST2, CIAO2A, CIART, CIBAR1, CILP, CILP2, CIRBP, CISD1, CITED2, CITED4, CKAP2, CKB, CKS1B, CKS2, CLDN14, CLDN15, CLDN5, CLEC11A, CLEC14A, CLEC2B, CLEC3A, CLIC1, CLIC2, CLK1, CLK4, CLN8, CLTC, CLU, CMIP, CNBP, CNKSR3, CNMD, CNN3, CNOT4, CNST, COA4, COL10A1, COL11A1, COL11A2, COL14A1, COL15A1, COL18A1, COL1A1, COL1A2, COL27A1, COL2A1, COL3A1, COL4A1, COL4A2, COL5A1, COL5A2, COL6A1, COL6A2, COL6A3, COL9A2, COL9A3, COLEC12, COLGALT2, COMMD9, COMP, COMT, COPS3, COPZ1, COPZ2, CORO1C, COTL1, COX14, COX17, COX19, COX5A, COX7A1, COX7A2, COX7B, COX7C, COXFA4, COXFA4L2, COXFA4L3, CP, CPE, CPEB4, CPNE8, CREBBP, CREBRF, CREG1, CRELD2, CRIM1, CRIP1, CRIP2, CRISPLD1, CRK, CRLF1, CRTAC1, CRYAB, CRYBG3, CSF1, CSF2, CSF2RA, CSGALNACT1, CSN1S1, CSNK1A1, CSNK2A2, CSPG4, CSRNP1, CSRP2, CST3, CSTB, CTDSPL, CTHRC1, CTNNA1, CTNNB1, CTSB, CTSC, CTSD, CTSF, CTSH, CTSK, CTSL, CTSS, CTSZ, CTTNBP2NL, CUTA, CWC25, CX3CL1, CXCL1, CXCL14, CXCL16, CXCL2, CXCL3, CXCL5, CXCL8, CXCR4, CYB5A, CYB5R4, CYBA, CYBB, CYCS, CYFIP1, CYGB, CYLD, CYP1A1, CYP1B1, CYP26B1, CYRIB, CYTH1, CYTIP, CYTL1, CYYR1, DAB2, DACH1, DAPK3, DBI, DBP, DCN, DCTN3, DDIT3, DDIT4, DDIT4L, DDR2, DDX21, DDX24, DDX39A, DDX3X, DDX3Y, DDX46, DDX5, DDX60L, DEFB1, DEK, DENND5A, DEPDC1, DEPP1, DGUOK, DIAPH2, DIAPH3, DIO2, DKK3, DLGAP5, DLL4, DMKN, DMXL2, DNAJA1, DNAJB1, DNAJB4, DNAJB6, DNASE1L3, DNMT1, DOC2B, DOCK4, DOCK6, DOCK9, DPP4, DPT, DPYSL2, DRAM1, DRAP1, DST, DSTN, DTYMK, DUSP1, DUSP2, DUSP23, DUT, DYNC1H1, DYNC1LI2, DYNLL1, DYNLT1, DYNLT3, EBNA1BP2, ECE1, ECM1, ECPAS, ECRG4, ECSCR, ECT2, EDIL3, EDN1, EDNRB, EEF1B2, EEF1E1, EEF2, EFEMP1, EFEMP2, EFHD2, EGFL7, EGLN3, EGR1, EHD4, EID1, EIF1, EIF1B, EIF2S2, EIF3A, EIF3D, EIF3F, EIF3I, EIF3J, EIF4A2, EIF4A3, EIF4B, EIF4EBP1, EIF4G2, EIF5, EIF5A, ELF1, ELF3, ELK3, EMC9, EMCN, EMILIN1, EMP1, EMP2, EMP3, ENG, ENO1, ENPP1, ENTPD1, EP300, EPAS1, EPB41L2, EPB41L3, EPC1, EPHX1, EPS8, EPYC, ERBIN, ERC1, ERCC1, ERG, ERGIC2, ERH, ERLEC1, ERP44, ERRFI1, ESAM, ESM1, ETFB, ETS1, ETS2, EVA1B, EVA1C, EZR, F13A1, F5, FABP4, FABP5, FAM110B, FAM110D, FAM114A1, FAM133B, FAM162A, FAM167B, FAM174A, FAM174C, FAM20C, FAM241A, FAM3C, FAM43A, FAP, FBXL3, FBXO2, FBXO34, FCER1G, FCHO2, FDPS, FERMT2, FERMT3, FEZ2, FGF2, FGF7, FGFBP2, FGFRL1, FGL2, FGR, FHL1, FILIP1, FILIP1L, FIS1, FKBP10, FKBP1A, FKBP2, FLI1, FLNA, FLNB, FLT1, FMNL2, FMNL3, FMOD, FN1, FNBP1, FNBP4, FNIP2, FOLR2, FOS, FOSB, FOSL1, FOXC1, FOXO1, FPR3, FRMD4B, FRMD6, FRYL, FRZB, FST, FSTL1, FTH1, FTL, FUS, FXR1, FXYD1, FYN, FZD6, G0S2, G3BP1, GAB1, GABARAPL1, GABRA4, GADD45A, GADD45B, GADD45G, GALNT15, GAPDH, GARRE1, GAS1, GASK1B, GBE1, GBP2, GBP4, GCH1, GCLM, GDF15, GDF6, GEM, GGH, GIMAP1, GIMAP4, GIMAP6, GIMAP7, GIMAP8, GJA1, GK, GLA, GLIPR1, GLIS3, GLRX, GLUL, GM2A, GMFG, GNAI2, GNAQ, GNB1, GNG11, GNG12, GNG5, GNS, GOLM1, GPBP1, GPBP1L1, GPC6, GPM6B, GPNMB, GPR137B, GPR183, GPR68, GPR88, GPS2, GPSM3, GPX3, GPX4, GPX8, GRAMD1A, GRB10, GRB2, GRINA, GRN, GRPEL2, GSN, GSTM3, GSTO1, GSTP1, GTF2B, GTF2F2, GTF3C6, GTSE1, GYPC, H1-2, H1-5, H2AC25, H2AJ, H2AX, H2AZ1, H2AZ2, H3-3A, H3-3B, H4C3, HAPLN1, HAVCR2, HAX1, HBA1, HBB, HBD, HBEGF, HBP1, HCK, HDAC7, HDDC2, HEBP1, HEG1, HERC1, HES1, HES4, HEXIM1, HHEX, HIF1A, HIGD2A, HINT1, HIP1, HIPK3, HLA-A, HLA-B, HLA-C, HLA-DMA, HLA-DPA1, HLA-DPB1, HLA-DQA1, HLA-DQB1, HLA-DRA, HLA-DRB1, HLA-DRB5, HLA-E, HLA-F, HMGA1, HMGB1, HMGB2, HMGB3, HMGN1, HMGN2, HMMR, HMOX1, HNMT, HNRNPA0, HNRNPAB, HNRNPC, HNRNPDL, HNRNPF, HNRNPH1, HNRNPH3, HOMER3, HOXB7, HRAS, HSBP1, HSD11B1, HSD3B7, HSP90AA1, HSP90AB1, HSP90B1, HSPA1A, HSPA1B, HSPA2, HSPA5, HSPA6, HSPA8, HSPA9, HSPB1, HSPD1, HSPG2, HSPH1, HTATIP2, HTRA1, IBSP, ICA1, ICAM1, ID1, ID2, ID3, ID4, IDO1, IER2, IER3, IER5, IFI16, IFI27, IFI27L2, IFIT2, IFIT3, IFITM1, IFITM2, IFITM3, IFNGR1, IFNGR2, IFRD1, IFRD2, IFT57, IGF2R, IGFBP1, IGFBP2, IGFBP4, IGFBP5, IGFBP6, IGFBP7, IGSF6, IKBIP, IL1A, IL1B, IL1R1, IL1RN, IL2RG, IL32, IL3RA, IL4R, IL6, IL6R, INHBA, INSR, INTS6, IPO11, IPO7, IQCK, IQGAP1, IQGAP2, IRAK2, IRF1, ISG15, ISG20, ISLR, ITGA10, ITGAV, ITGAX, ITGB1, ITGB5, ITGB8, ITM2A, ITM2B, ITM2C, ITPRID2, IVNS1ABP, JAK1, JAM2, JCAD, JMJD1C, JMJD6, JOSD1, JPT1, JUN, JUNB, JUND, KANSL1L, KBTBD2, KCNE4, KCNMA1, KCNN2, KCTD12, KDELR1, KDELR2, KDELR3, KDM3A, KDM5A, KDM6B, KDR, KIAA0930, KIAA1217, KIF1B, KIF20B, KIF5B, KITLG, KLF10, KLF13, KLF2, KLF3, KLF4, KLF6, KLF9, KLHL5, KMT2A, KMT2C, KMT2E, KNL1, KNSTRN, KPNA2, KPNA4, KPNB1, KRT18, KTN1, KYNU, LACTB, LAG3, LAMA4, LAMB3, LAMC1, LAMP1, LAP3, LAPTM4A, LAPTM5, LATS2, LBH, LCN2, LCP1, LDB2, LDHA, LGALS1, LGALSL, LHFPL2, LIF, LILRB4, LIMA1, LIMS1, LITAF, LMAN1, LMCD1, LMNA, LMO2, LMO4, LMO7, LNX1, LPAR1, LPAR6, LPP, LPXN, LRATD2, LRP1, LRRC59, LRRC8A, LRRC8C, LRRFIP1, LRRFIP2, LSM4, LSM5, LSP1, LTAP1, LTBP3, LUC7L, LUM, LUZP1, LXN, LY6D, LY96, LYAR, LYN, LYRM4, LYZ, M6PR, MACF1, MACO1, MACROH2A1, MAD2L1, MAFB, MAFF, MAFG, MAGED2, MALL, MAML2, MAN1A1, MANF, MAP1A, MAP1B, MAP1LC3A, MAP1LC3B, MAP2K3, MAP3K11, MAP4K4, MAP4K5, MARCKS, MARCKSL1, MARCO, MAST4, MATN3, MAZ, MBNL1, MBNL2, MBP, MCAM, MCMBP, MCRIP2, MCTP1, ME1, ME2, MECOM, MED13, MED13L, MEDAG, MEF2A, MEF2C, MEOX1, METRNL, MEX3C, MFGE8, MFSD1, MFSD12, MGAT1, MGAT4A, MGAT4B, MGLL, MGP, MGST1, MGST2, MGST3, MIA, MID1IP1, MKI67, MKNK2, MMP1, MMP13, MMP14, MMP19, MMP2, MMP3, MMP9, MOB1A, MOB2, MPP1, MRFAP1, MRGPRF, MRPL20, MRPL3, MRPL33, MRPL40, MRPL51, MRPS6, MS4A7, MSANTD3, MSC, MSMO1, MSMP, MSN, MSR1, MSRB1, MT-ATP6, MT-ATP8, MT-CO1, MT-CO2, MT-CO3, MT-CYB, MT-ND1, MT-ND2, MT-ND3, MT-ND4L, MT-ND5, MT-ND6, MT1A, MT1E, MT1G, MT1H, MT1M, MT1X, MT2A, MTHFD2, MTUS1, MXD3, MXRA8, MYC, MYCBP2, MYCT1, MYDGF, MYH9, MYL12A, MYL6, MYL9, MYLK, MYO10, MYO1E, MYO5A, MYO9B, MZT1, MZT2A, MZT2B, N4BP1, NAA20, NAA50, NAMPT, NAPG, NASP, NAV2, NBL1, NCEH1, NCF1, NCF2, NCK1, NCOA4, NCOA7, NDNF, NDRG1, NDST1, NDUFAB1, NDUFAF3, NDUFAF8, NDUFB8, NDUFC2, NDUFS6, NDUFV2, NEBL, NECAP2, NECTIN2, NEDD4, NEDD9, NENF, NES, NEURL1B, NFE2L2, NFIB, NFKB1, NFKB2, NFKBIA, NHERF2, NICOL1, NINJ1, NKTR, NLRC5, NMB, NME1, NME3, NNMT, NOP10, NOP53, NOS2, NOTCH2, NOVA1, NPC1, NPC2, NPL, NQO1, NQO2, NR1D1, NR1H3, NR4A1, NR4A2, NR5A2, NRAS, NRN1, NRP1, NRP2, NT5C, NT5C3A, NT5E, NTAN1, NTN4, NUB1, NUCB2, NUCKS1, NUCLEOLIN, NUDT1, NUF2, NUFIP2, NUMB, NUP50, NUPR1, NUSAP1, NUTF2, NXT1, OAT, OAZ1, ODC1, OGN, OLFM1, OLFML2B, OMD, OPTN, ORM1, OSBPL8, OSER1, OSMR, OST4, OSTC, OTUD4, OXT, P2RX4, P3H2, P4HA1, PABPC1, PAFAH1B1, PAK2, PALLD, PALMD, PAM, PAPPA, PAPSS2, PARK7, PARP14, PBK, PCBP1, PCBP2, PCDH1, PCLAF, PCM1, PCNA, PCOLCE, PCOLCE2, PCSK1N, PDCD5, PDCD6IP, PDCL, PDE4B, PDE4DIP, PDGFA, PDGFRA, PDGFRB, PDGFRL, PDIA3, PDIA6, PDK4, PDLIM1, PDLIM3, PDLIM4, PDLIM5, PDPN, PEA15, PEBP1, PECAM1, PELI1, PER1, PERP, PEX13, PEX5, PFDN5, PFKFB3, PFKP, PFN1, PGD, PGF, PGM2L1, PGP, PHACTR1, PHF1, PHF19, PHGDH, PHLDA1, PHLDA2, PHLDA3, PHLDB2, PICALM, PIK3AP1, PIK3C2A, PIK3C2B, PIK3R1, PILRA, PIM1, PIM3, PIMREG, PIP4P1, PITX1, PKIG, PKM, PLA2G2A, PLA2G4C, PLA2G7, PLAAT3, PLAC9, PLAUR, PLCB1, PLCG2, PLD3, PLEK, PLEKHA5, PLEKHB2, PLEKHG1, PLEKHM2, PLEKHO1, PLEKHO2, PLIN2, PLK2, PLOD2, PLP2, PLPP3, PLS3, PLTP, PLVAP, PLXDC2, PMAIP1, PMEPA1, PMM1, PMP22, PNN, PNP, PNPLA8, PNRC1, PNRC2, PODXL, POLD2, POLR1F, POLR2I, POMP, POR, PPDPF, PPIB, PPIC, PPIG, PPP1R10, PPP1R12A, PPP1R14B, PPP1R15A, PPP1R18, PPP2R2A, PPP2R5E, PPP3CA, PPP4R2, PRC1, PRDX1, PRDX2, PRDX4, PRDX6, PRELID1, PRELP, PREX2, PRG4, PRKCH, PRL, PRMT1, PRPF38B, PRRC2C, PRRX1, PRRX2, PRSS23, PRXL2A, PRXL2C, PSAP, PSAT1, PSMA3, PSMA5, PSMB3, PSMB8, PSMB9, PSMC3IP, PSMC5, PSMD6, PSMD8, PSME1, PSME2, PTBP1, PTBP3, PTGER2, PTGES, PTGR1, PTMA, PTMS, PTN, PTP4A2, PTPN12, PTPN23, PTPRA, PTPRB, PTPRC, PTPRJ, PTTG1, PTTG1IP, PTX3, PUM2, PXDC1, PXDN, PYCR1, QKI, RAB10, RAB11A, RAB13, RAB31, RAB32, RAB34, RAB5IF, RAB6A, RAB8B, RAB9A, RABAC1, RABEP1, RAC1, RACGAP1, RAD21, RAD23A, RAI14, RALA, RALB, RALBP1, RALGAPA2, RAMP1, RAMP2, RAMP3, RAN, RANBP2, RAP1A, RAP1B, RAPGEF1, RARRES2, RASD1, RASGRP3, RASIP1, RB1, RB1CC1, RBM17, RBM25, RBM3, RBM33, RBM39, RBM47, RBM8A, RBP4, RBP7, RBPJ, RBPMS, RCAN1, RCN3, RDX, REEP3, REEP5, RELA, RELB, RER1, RERE, RESF1, RETREG1, REV1, REV3L, REX1BD, REXO2, RGCC, RGS10, RGS16, RGS3, RHEB, RHOA, RHOB, RHOBTB3, RHOC, RHOD, RHOJ, RILPL2, RIOK3, RIPOR1, RIT1, RNASE1, RNASEH2C, RND3, RNF10, RNF114, RNF115, RNF13, RNF130, RNF19A, RNF213, RNF24, RNF38, RNF4, RNH1, ROBO4, ROCK1, ROCK2, RORA, RPA3, RPL10, RPL23, RPL26, RPL3, RPL34, RPL39L, RPN2, RPS10, RPS15A, RPS16, RPS19, RPS2, RPS20, RPS27L, RPS28, RPS4X, RPS6KA2, RPS8, RRAD, RRM2, RRM2B, RSAD2, RSRC2, RSRP1, RYBP, S100A1, S100A10, S100A11, S100A13, S100A16, S100A2, S100A4, S100A6, S100A9, S100B, S1PR1, SAC3D1, SAMD11, SAMHD1, SAMSN1, SAP30, SASH1, SAT1, SAV1, SBDS, SCARA3, SCD, SCGB3A2, SCIN, SCRG1, SDC2, SDC4, SDCBP, SDE2, SDF2L1, SDS, SDSL, SEC11C, SEC14L1, SEC61B, SEC61G, SELE, SELENOM, SELENOP, SELENOS, SEMA3A, SEMA3C, SEMA3E, SEMA6B, SERPINA1, SERPINA5, SERPINE1, SERPINE2, SERPINF1, SERPING1, SERTAD1, SET, SFPQ, SGCB, SGO2, SGTB, SH2B3, SH3BGRL, SH3BGRL3, SH3BP2, SH3BP5, SH3PXD2B, SH3TC1, SHANK3, SHMT2, SHROOM4, SHTN1, SIAH1, SIK2, SIN3A, SIRAL2, SKA2, SLAIN2, SLAMF7, SLC11A1, SLC12A7, SLC14A1, SLC15A3, SLC16A10, SLC16A7, SLC1A5, SLC25A33, SLC25A37, SLC25A5, SLC2A3, SLC38A2, SLC39A14, SLC39A8, SLC3A2, SLC43A2, SLC43A3, SLC44A1, SLC5A3, SLC6A6, SLC7A11, SLC7A2, SLC8B1, SLFN5, SLK, SLPI, SMAD1, SMAD3, SMAD4, SMARCA2, SMC2, SMC3, SMC4, SMCHD1, SMG1, SMIM14, SMIM3, SMOC1, SMOC2, SMOX, SMS, SMURF1, SNAPC1, SNORC, SNRK, SNRPA1, SNRPB, SNRPD2, SNRPG, SNU13, SNW1, SNX10, SNX8, SNX9, SOAT1, SOCS1, SOCS3, SOD1, SOD2, SOD3, SON, SOX17, SOX18, SOX4, SOX5, SOX7, SOX9, SP100, SPAG9, SPARC, SPARCL1, SPATA13, SPC25, SPCS1, SPEN, SPHK1, SPI1, SPINK1, SPINT2, SPNS1, SPNS2, SPP1, SPPL2A, SPRY1, SPTAN1, SPTBN1, SPTSSB, SQOR, SQSTM1, SRA1, SRGN, SRM, SRPX2, SRRM2, SRSF10, SRSF11, SRSF2, SRSF3, SRSF4, SRSF7, SRSF9, SSR2, SSR3, SSR4, ST3GAL6, ST6GAL1, ST6GALNAC4, STAG2, STAT3, STAT5A, STC1, STC2, STEAP1, STEAP4, STING1, STK17A, STK26, STK38L, STMN1, STMP1, STOM, STX11, STX12, STXBP2, SULF2, SUPT5H, SUSD6, SVIL, SVIP, SWAP70, SWI5, SYNCRIP, SYNE1, SYNE2, SYNPO, SYPL1, TACC1, TACC3, TAF10, TAF1D, TAGLN, TAGLN2, TALDO1, TAMALIN, TANK, TAP1, TAX1BP3, TBC1D1, TBC1D15, TBC1D2, TBC1D8, TBX3, TCEAL2, TCEAL9, TCF4, TCIM, TCIRG1, TCP11L2, TDP2, TEAD1, TEAD4, TECR, TENT5A, TESC, TFEC, TFPI2, TGFBI, TGFBR2, TGIF1, THBD, THBS1, THEMIS2, THY1, TIAL1, TIE1, TIMMDC1, TIMP1, TIMP2, TIMP3, TIMP4, TIPARP, TIPE1, TJP1, TK1, TKT, TLE4, TLN1, TM4SF1, TM4SF18, TM4SF19, TMBIM6, TMED10, TMED3, TMEM106C, TMEM119, TMEM123, TMEM140, TMEM160, TMEM204, TMEM255B, TMEM258, TMEM50A, TMEM70, TMEM98, TMOD3, TMPO, TMSB10, TMSB4X, TMT1A, TNC, TNFAIP1, TNFAIP2, TNFAIP3, TNFAIP6, TNFAIP8, TNFRSF11B, TNFRSF12A, TNFRSF14, TNFRSF1A, TNFRSF4, TNFSF10, TNIP1, TNIP2, TNPO1, TNRC6B, TNXB, TOB1, TOMM7, TOP1, TOP2A, TOPORS, TP53BP2, TP53I13, TPD52L1, TPGS2, TPI1, TPM2, TPM3, TPM4, TPP1, TPPP3, TPR, TPRA1, TPT1, TPX2, TRA2A, TRA2B, TRAPPC2B, TRIM24, TRIM25, TRIM8, TRIO, TRIP12, TRIR, TROAP, TRPS1, TRPV4, TSC22D1, TSC22D3, TSHZ1, TSPAN13, TSPAN14, TSPO, TSPYL2, TTC3, TUBA1A, TUBA1B, TUBA1C, TUBB, TUBB2A, TUBB4B, TUBB6, TUBG1, TUSC3, TWIST1, TWSG1, TXN, TXNIP, TXNRD1, TYMP, TYMS, TYROBP, UAP1, UBALD2, UBB, UBC, UBE2B, UBE2C, UBE2D2, UBE2H, UBE2I, UBE2Q2, UBE2S, UBE2T, UBE2W, UBL3, UBN1, UBR2, UBR5, UBXN1, UCP2, UGDH, UPF2, UPP1, UQCC2, USF2, USP12, USP3, USP31, USP53, USP7, UTRN, UVRAG, VAMP5, VAMP8, VAPA, VAT1, VCAM1, VCL, VEGFB, VGLL4, VIM, VKORC1, VMO1, VMP1, VPS13C, VPS35L, VPS53, VWF, WAC, WASF2, WASL, WDR1, WDR45, WDR48, WDR54, WNK1, WSB1, WTAP, WWP2, WWTR1, XRN2, YBX3, YES1, YIF1A, YME1L1, YPEL2, YPEL3, YPEL5, YWHAB, YWHAG, YWHAH, YWHAZ, YY1, ZBTB10, ZBTB11, ZBTB20, ZBTB7A, ZC3H12C, ZDHHC5, ZEB1, ZEB2, ZFHX3, ZFP36, ZFP36L1, ZFP36L2, ZFYVE16, ZNF207, ZNF22, ZNF267, ZNF292, ZNF326, ZNF385D, ZNF644, ZNF800, ZYX

Column: 41413_2023_292_MOESM2_ESM.xlsx-Supplementary_Table_S4-Unnamed_1
Caption: five nonosteoarthritic specimens from the interphalangeal joints of five donors (Fig. 1a and Table **S1**)  Dataset 1
Genes (671): A2M, AAMDC, ABCA1, ABCG1, ABHD12, ABI3BP, ACAN, ACO1, ACP5, ACSL4, ACTL6A, ACTR2, ADAM9, ADAMTSL2, ADIPOR1, ADK, AGFG1, AHNAK, AHR, AIFM2, AMTN, ANGPTL2, ANLN, ANP32B, ANP32E, ANPEP, ANXA1, ANXA4, ANXA5, AP1S2, APLP2, APOD, APOE, ARF4, ARL4A, ARL4C, ARL8B, ARPC3, ARPC5, ARRDC3, ASAH1, ASAP1, ASPH, ASPM, ASPN, ATF3, ATOH8, ATOX1, ATP13A3, ATP2B1, ATP5F1E, ATP6AP1, ATP6V0A1, ATP6V0B, ATP6V1A, ATP6V1C1, ATP6V1D, ATP6V1F, ATP6V1H, AURKB, BACH1, BASP1, BCAT1, BCL2L12, BGN, BID, BIRC5, BLOC1S1, BMP2, BRI3, BTG1, BUB3, BZW1, C11orf96, C1QB, C1QC, C1orf122, C1orf56, C5AR1, CACYBP, CALM2, CALR, CALU, CANX, CAVIN3, CBR3, CCDC88A, CCL2, CCL20, CCL4, CCN1, CCN2, CCN5, CCNA2, CCNB2, CCR1, CD109, CD14, CD164, CD44, CD47, CD53, CD55, CD68, CD74, CD81, CD82, CD84, CD99, CDC42EP5, CDC42SE1, CDCA3, CDK1, CDK2AP2, CDKN2C, CDKN2D, CDKN3, CDO1, CDON, CDV3, CEBPD, CENPF, CENPH, CENPK, CENPM, CENPW, CES1, CFAP298, CFH, CFLAR, CHI3L1, CHI3L2, CHMP1B, CHMP2A, CHPF, CIAO2A, CILP, CIRBP, CKAP2, CKAP2L, CKAP5, CKS1B, CKS2, CLEC3A, CLIP1, CLN8, CLTA, CLU, CMC2, CNMD, CNN3, COL10A1, COL15A1, COL1A1, COL1A2, COL3A1, COL6A2, COL6A3, COL9A3, COLGALT2, COMMD4, COMP, CORO1C, COX20, COX8A, COXFA4L2, COXFA4L3, CREG1, CRELD2, CRIP1, CRLF1, CRTAC1, CST3, CSTB, CTNNB1, CTSA, CTSB, CTSD, CTSK, CTSL, CTSS, CTSZ, CUX1, CXCL1, CXCL14, CXCL2, CXCL8, CYB5A, CYB5R4, CYP1B1, CYTL1, DAB2, DBI, DCN, DDX39A, DDX60L, DEFB1, DEK, DEPP1, DHFR, DIAPH3, DIO2, DLGAP5, DNAJB9, DNAJC8, DRAM1, DRAP1, DTYMK, DUT, DYNC1H1, DYNC1I2, DYNLL1, ECRG4, ECT2, EEF1A1, EEF1B2, EIF3M, EIF4G2, EIF5B, EMILIN1, EMP3, ENO1, ENSA, EPB41L3, EPYC, ERRFI1, ETFB, ETNK1, FABP5, FAM20C, FAM3C, FAP, FEM1B, FERMT3, FGFBP2, FGFR1, FHL1, FLNA, FMOD, FN1, FNDC3B, FNIP2, FOS, FOXM1, FRZB, FST, FTH1, FTL, FXYD5, G0S2, GADD45B, GBE1, GCLM, GDF15, GGH, GK, GLA, GLUL, GNB2, GNG11, GNS, GOLIM4, GPNMB, GPR137B, GPR183, GPX3, GPX4, GRN, GSTO1, GSTP1, GTSE1, H2AZ1, H2AZ2, H4C3, HAPLN1, HAVCR2, HBB, HECTD1, HERPUD1, HES1, HIF1A, HIGD1A, HLA-C, HLA-DPA1, HLA-DPB1, HLA-DQA1, HLA-DQB1, HLA-DRA, HLA-DRB1, HLTF, HMGA1, HMGB1, HMGB2, HMGN2, HMOX1, HNRNPH1, HNRNPUL1, HOMER3, HSPA1A, HSPA5, HTRA1, HUWE1, HYI, IBSP, ICAM1, ID1, IFITM2, IFITM3, IFNGR2, IGF2R, IGFBP1, IGFBP2, IGSF6, IL1B, IL1RN, IL6R, IQGAP1, IQGAP2, IRAK1, ITGAX, ITGB1, ITM2B, JAKMIP2, JOSD2, JUN, KIAA0930, KIF1B, KIF22, KNL1, KYNU, LAMP1, LAPTM5, LCP1, LDHB, LEPROTL1, LGALS1, LGALS3, LHFPL2, LILRB4, LIMS1, LITAF, LMNA, LUM, LY96, LYSET, LYST, LYZ, M6PR, MACROH2A1, MAD2L1, MAGED2, MANF, MARCKS, MAZ, MBP, MCM7, MCOLN1, ME1, METRNL, MFGE8, MFSD12, MGAT1, MGLL, MGP, MGST3, MIA, MIS18BP1, MKI67, MMP13, MMP19, MMP2, MMP3, MMP9, MPP1, MRPL57, MSANTD3, MSMP, MSR1, MT-CO2, MT-ND1, MT-ND2, MT-ND3, MT-ND4L, MT1G, MT2A, MTHFD2, MTPN, MXD3, MYO5A, MYO9B, MZT2A, MZT2B, NAPG, NBL1, NCAPG2, NCF2, NCKAP1L, NCOA4, NCS1, NDUFAF2, NDUFB10, NFKB1, NMB, NNMT, NPC1, NPC2, NPM1, NQO1, NR1D1, NR1H3, NRP1, NRP2, NTAN1, NUCB2, NUCKS1, NUDT1, NUSAP1, OAT, ODC1, OGN, OMD, ORM1, OSBPL8, OSTF1, PAK2, PAPPA, PBK, PCLAF, PCNA, PCOLCE2, PCSK1N, PDE4DIP, PDIA6, PDK4, PDLIM4, PEA15, PHACTR1, PHF19, PHF5A, PHGDH, PHPT1, PI4K2A, PILRA, PIMREG, PIN1, PLA2G2A, PLAC9, PLD3, PLEK, PLEKHB2, PLEKHM2, PLEKHO1, PLIN2, POR, PPA1, PPIA, PPP1R15A, PPP3CA, PRC1, PRDX4, PRDX6, PRELP, PRG4, PRP4K, PRRC2C, PSAP, PSMA7, PSMB2, PSMB6, PSMB7, PSMD2, PTGES, PTMA, PTMS, PTN, PTTG1, PTX3, RAB10, RABAC1, RABEP1, RAC1, RACGAP1, RALA, RAMP1, RAP1B, RAPGEF1, RBM47, RBP4, RDX, RGCC, RHEB, RHOB, RIN2, RIPK2, RNASE1, RNASEH2C, RNASEK, RND3, RNF13, RNF145, ROCK1, RPL10A, RPL12, RPL13, RPL23A, RPL24, RPL29, RPL3, RPL30, RPL32, RPL34, RPL36A, RPL39L, RPL4, RPL41, RPL5, RPL6, RPL7, RPL7A, RPL8, RPS15A, RPS18, RPS19BP1, RPS23, RPS25, RPS27L, RPS3, RPS3A, RPS4X, RPS4Y1, RPS5, RPS6, RPS6KA3, RPSA, RRAD, RTN4, S100A1, S100A11, S100A13, S100A2, S100A3, S100A4, S100B, SAP30, SCD, SCGB3A2, SCRG1, SDC2, SDCBP, SEMA3E, SERINC1, SERPINA1, SERPINE2, SERPING1, SET, SGCB, SGK1, SGK3, SGTB, SH3BP5, SHTN1, SKA2, SLAMF7, SLC1A5, SLC38A2, SLC43A2, SLC44A1, SLC6A6, SLC7A11, SMC1A, SMC4, SMS, SNORC, SNRPE, SNX10, SNX8, SNX9, SOAT1, SOD2, SOD3, SOX4, SPAG9, SPARC, SPC25, SPHK1, SPINT2, SPP1, SQOR, SQSTM1, SRGN, SRSF9, SSR1, SSR4, ST13, ST6GALNAC4, STAT1, STK17A, STMN1, STMP1, STX2, STX4, SUCLG1, SUMO3, SVIP, SYNJ2, TACC3, TAGLN2, TALDO1, TCIRG1, TDP2, TENT5A, TFEC, THBS1, TIMP1, TIMP2, TIMP3, TKT, TLN1, TM4SF19, TMEM106C, TMEM59, TMOD3, TMPO, TMSB10, TMSB4X, TMX4, TNFAIP2, TNFAIP6, TNFRSF11B, TNFRSF1A, TOP2A, TPM3, TPM4, TPP1, TPRA1, TPX2, TRIM25, TSC22D1, TUBA1B, TUBB, TUBGCP2, TWIST1, TXN, TXNRD1, TYMP, TYMS, TYROBP, UBB, UBE2C, UBE2S, UBE2T, UBTF, UGCG, USF2, USP14, VAMP8, VAT1, VCAM1, VCP, VIM, WLS, WTAP, YBX3, YIPF3, YWHAG, YWHAZ, ZEB2, ZFAND5, ZFP36, ZFP36L1, ZFYVE16
